Source: Rummagene, which extracts columns of genes from supplementary tables. Genes are given as human symbols even where the study used another organism, and not in the table's order.

Genes (8): ALS2, CHMP2B, DAO, EWSR1, FIG4, NEFH, SETX, TIA1
Column: 12035_2023_3380_MOESM1_ESM.xlsx-Supplementary_table_3-Unnamed_1
Caption: Among the **1**  Supplementary Table 1 Information on CCNF variants in ALS patients. Supplementary Table 2 Protein function, structure and nucleic acid conservation prediction of CCNF variants in ALS. Supplementary Table 3 Information on additional ALS-related gene variants in ALS patients with CCNF variants. Supplementary Table 4 Gene analysis and clinical characteristics of CCNF variants in previously reported ALS patients. Supplementary table 5 Clinical features of CCNF variants carriers who had other ALS-related gene variants. Supplementary table 6 The ALS-related genes in the study (XLSX 41 kb)

Genes (41): ALS2, ANG, ANXA11, C9orf72, CCNF, CHCHD10, CHMP2B, CYLD, DAO, DCTN1, DNAJC7, ELP3, ERBB4, EWSR1, FIG4, FUS, GLT8D1, GRN, HNRNPA1, HNRNPA2B1, KIF5A, MAPT, MATR3, NEFH, NEK1, OPTN, PFN1, PNPLA6, PRPH, SETX, SIGMAR1, SOD1, SPG11, SQSTM1, TARDBP, TBK1, TIA1, TUBA4A, UBQLN2, VAPB, VCP
Column: 12035_2023_3380_MOESM1_ESM.xlsx-Supplementary_table_6-Supplementary_table_6_The_ALS-related_genes_in_the_study

Genes (19): ALS2, ANG, ANXA11, CHMP2B, FIG4, FUS, HNRNPA1, KIF5A, MATR3, NEK1, OPTN, PFN1, SETX, SIGMAR1, SPG11, TARDBP, TUBA4A, UBQLN2, VAPB
Column: 12035_2023_3380_MOESM1_ESM.xlsx-Supplementary_table_6-Unnamed_2

Paper: PMC10224817
